Gene lists read by software from the paper's tables and supplementary files (Rummagene). Names were converted to human gene symbols, whatever the organism studied; row order is not kept.

Genes (6): EGFR, ERBB2, FGFR2, FGFR3, IGF1R, MET
Column: v1.xml-Table_1-Unnamed_0

Paper: PMC2825112
